Source: Rummagene, which extracts columns of genes from supplementary tables. Genes are given as human symbols even where the study used another organism, and not in the table's order.

Genes (90): ACAT1 ACSL1 ACSL3 ACSL5 ACSL6 ACTB AQP3 ATF4 AUH B2M BMP15 CDH1 CDX2 CYP19A1 DDIT3 DSC2 DSC3 EGFR ELF5 ELOVL1 ELOVL2 ELOVL3 ELOVL4 ELOVL5 ELOVL6 FADS2 FASN FOXO3 G6PD GAPDH GDF9 GPX1 GPX4 GSK3A H2AZ1 H3-3B HAND1 HIF1A HMBS HMGCS1 HMGCS2 HMOX1 HPRT1 HSF1 HSP90AA1 HSPA1A HSPA5 HSPD1 IFITM3 IGF1R IGF2 KEAP1 KRT8 MORF4L2 MT-CO2 NANOG NR1H3 OTX2 PA2G4 PAF1 PFKP PGK1 PKP2 PLAC8 POU5F1 PPARA PPARG PPIA PRDX1 REST RGS2 RPLP0 S100A10 S100A14 SALL4 SCD SF3A1 SLC2A1 SLC2A3 SLC2A4 SLC2A5 SOD1 SOD2 SOX2 SREBF1 SREBF2 TNF TXN VEGFA XBP1
Column: pone.0220731.s001.xlsx-Plan1-Gene_Symbol
Caption: embryo quality (for a complete list of gene abbreviations, nomenclature and more information, see **S1 Table**)  Microfluidic panel gene list.Complete list of gene abbreviations, nomenclature and function.(XLSX)  Click here for additional data file

Paper: PMC6681945
